Source: Rummagene, which extracts columns of genes from supplementary tables. Genes are given as human symbols even where the study used another organism, and not in the table's order.

Genes (598): USP34, COX7A1, DGKG, RET, DMD, AMPD3, OBSL1, TMEM11, DPF1, SPDYC, ADCY6, ACOX3, MTCH1, CCDC70, NEK11, SLC29A1, RPH3AL, ACSS1, TSNARE1, MLLT10, DOCK9, BTN3A1, CACNA1H, ASPHD2, RPS6KB2, PTK2B, ZNF438, AJM1, SCAMP3, TECPR1, HAS1, NATD1, ZNF423, SNAP29, MICAL2, CDK2AP2, FAM20C, AHDC1, PEDS1, DHRS12, SIPA1L3, NINJ2, NBPF20, TAFA5, PIK3R1, ZMYND10, ZC3H12A, ENTREP3, HDAC11, SLC38A10, SPG7, HADHA, NBPF10, MUTYH, MAMDC4, CATSPERG, PTPN23, INHA, GALNT16, FLOT2, FHL3, GDF1, PLEC, CHCHD1, UNC93A, FYN, TRAFD1, BEND6, CLEC16A, USP10, DRC5, TRIM46, CACNA1G, OBSCN, CTSB, PTH1R, ZBTB5, EDF1, PRSS50, UBFD1, OPRL1, NDST2, FIBCD1, KYAT1, PSMD13, FSD2, CTSW, KRTCAP2, TMEM151B, ATAD3C, RCBTB1, LRRFIP2, DNAI7, RPL23, ERCC2, NPR2, FCHSD2, SLC29A3, ST3GAL1, ZNF454, NOSIP, CLN6, IQGAP3, PIAS3, CHRND, CDHR4, ATF4, ALDH16A1, CLUH, GABBR2, POLR2I, OLFML2B, TOMM40L, SLC17A7, CYTH3, MGAT3, FBLN1, GFY, SLC6A11, GSDME, CIMAP1C, ADCY9, GMEB1, RILP, PLPPR3, SDK1, GGT1, ATAD3B, CYCS, TGFBR3, SKIDA1, SLC26A1, UPF1, PLEKHA6, ALAS1, PI4KA, FOSL1, PEX10, FBLN2, IP6K1, OVOL3, FIBP, HYAL2, PTPRG, GPBP1L1, PHYHD1, ARHGAP36, TUBB4A, LRP1, GID4, DYNC1LI1, HTRA3, CCL28, ADRA1B, FSCN2, PSD4, PHF2, RDX, RASSF4, CERS1, GATA3, WDR62, SCLY, NINJ1, HADHB, POFUT4, GDF11, MYMX, IBA57, AP1G1, QRFP, NPLOC4, GAA, RPL10A, TAF12, KMT2D, TSPAN9, BCAM, PRSS56, WASF2, CAV3, SCAP, FKBP5, POLR3H, ABCC3, TRABD2B, RORC, LIF, KCP, TBC1D10C, SLC35B2, CANX, PERP, TRARG1, KRAS, RNF220, XPO1, GIGYF2, RAD17, ZNF839, ZNF354C, TANGO6, PRKAG1, RGS12, COL5A1, TRIO, FANCE, GDPD5, TAF3, ITGA7, AP3B2, TFRC, MUS81, TFE3, SH3PXD2A, RAD9A, PHF12, TRPC4, GUCD1, MTX1, KLHDC9, THBS3, KDM4B, HSD11B1L, KAZN, RBM6, CLCF1, SEC24C, POLR3C, ZNF22, NANOS3, DZIP1L, DIP2C, SLC6A1, PAX5, PCNP, CCDC120, NDUFS2, WNT1, MMP28, LPIN1, RPL36, ELMO3, C11orf68, GLI2, CAPN1, MARVELD2, ESPNL, MICOS13, CAPNS1, WDR82, CASKIN2, RHEBL1, BICC1, MCM2, MAN1C1, NAP1L4, ATPAF2, TCF3, CBX7, PKM, CHPF, DKC1, FGD2, ZNF562, SPMIP4, OXTR, TBCB, EXD2, TRMT10C, SARNP, EPHX2, TBC1D8B, ZSWIM8, SMARCD3, CAMK2G, DDX23, FUT6, SNX33, GRM6, HIC1, USP21, FLNC, FURIN, SLC26A6, CARD19, ANKRD11, SGCA, EFEMP2, BTN2A2, LSM4, PGPEP1, TMOD1, PGS1, DENND1C, DEDD, MRPL9, PFDN2, SPMIP1, MAP4, MPP1, EPN2, TECPR2, IMP3, LARP4B, ZGRF1, PTPA, KASH5, ARHGAP23, ADAMTS6, FCER1G, BTN3A2, SNX29, SEMA4D, DHCR7, CHRNA2, E2F4, NECTIN1, MORN1, PRAF2, CACNA1I, MINK1, HMGA2, ZFAT, BHLHA9, POLR1G, TMEM69, CXXC5, LHFPL4, CELSR3, MRGPRD, TPRA1, FUT3, ANPEP, RPL13A, ZZEF1, PAFAH1B1, FEM1B, SH3KBP1, CAPN11, PPP1R13L, TWF2, MRPL46, ATG16L2, ARHGEF10L, GPR108, SUPT7L, HPS4, MSANTD1, BLOC1S1, TPCN2, GPN1, SEC14L1, CFLAR, CHRNG, FGR, DPH1, KIAA1586, SPACA6, CMKLR1, CEP131, NALF2, GDF6, FCGRT, LAMC3, PPM1M, SLC43A2, RER1, PTPRN2, SPEG, FAM53B, NDUFAF8, LRRC75B, ZNF512, SLC9A5, ZC3H12C, NEUROG2, PLPP3, CELF6, ESPL1, PEDS1-UBE2V1, HVCN1, UFC1, SERPINH1, GGA2, PARP6, ZNF710, SRL, FDFT1, KCNK6, TLR9, WWOX, COL1A1, PDE4A, NNMT, LSM3, ABCF2, MAP6, CYP4F3, TRAF2, ZNF251, RPS11, OVCA2, SUSD3, FRMPD3, MICU1, CDH23, TMEM214, ETFRF1, RCN3, ZNF607, ATP6V1F, LRRC8A, SPMAP1, NIT1, TOE1, KDM8, ACO2, POLD4, MERTK, CABP2, TMEM208, CYB5D2, SLC12A1, POC1A, TMEM184B, TDRKH, TSC22D3, CARS1, CYP4F8, ANKRD35, GRIK4, INPP5B, DTNA, MUC1, PTBP1, ERCC1, CYP4F12, TSTD2, FGFRL1, DEAF1, NR1I3, USP42, ZMYND8, ONECUT1, GMPPA, MEAF6, SPDEF, FOSB, PPP1R14A, SF3A3, MRPS11, TMIE, ASIC4, CCDC121, IGHMBP2, ZSWIM4, ATAD1, PITPNM1, XPC, PRPS1, ITPA, PFDN5, ZNF573, NUDT17, MYL3, LBX1, RASSF1, SPEGNB, MEF2D, MAML1, CCDC85B, ARK2N, KLHL27, COPE, SNRPD3, LINGO4, MYLK, SNX20, CCDC40, CDH1, KLHL30, TYK2, PRTN3, VMA21, SCARF1, SND1, CINP, PHPT1, SMG6, MESP2, VSTM4, EARS2, TMEM94, SPON1, STN1, UBE2V1, C19orf33, GRHPR, OSBPL5, WSCD1, SIRT3, TEPSIN, FAAP100, DPEP1, ZBTB16, SAFB, TMEM87B, SEPTIN9, PRICKLE2, PTH2, CCND3, PRPF8, APOBEC3G, HSP90AB1, PHLPP2, PLCG2, AK6, LONP1, SHANK2, MYT1L, RALGAPA2, WDR45, NPBWR2, GBA1, RFTN1, XIAP, NRTN, WNT10B, ATP5MC1, DHRS13, YIF1B, PARD6G, SPINT2, GREB1, NADSYN1, ANKS6, ABL1, SECISBP2, TMEM198, KCNJ13, CORO2B, MIEF1, NEURL1, STAG2, TG, CARNS1, PLCD1, ARHGAP6, TESK2, CCN5, CTNND1, CHPF2, DNAJB12, CD63, DRAP1, LRRC59, ITGA11, C3, ROR2, DRD4, TCFL5, PIH1D1, DNAH17, IDH2, OAZ3, CPNE7, TAF9, DIDO1, CSPG4, CDH4, HPDL, RAB18, ADAMTS2, MIB1, TEAD3, APOBEC3H, PPP1CA, TRAF3IP2, NLRP6, IDUA, APOA2, PACSIN1, RPL13, CMTM6, DDN, NINL, LTBP2, CDC37, CEMIP2, FHOD1, AZU1, CACNB3, DLG5, NECTIN2, RDH5, NFKBIE, TUSC2
Column: 41598_2021_89608_MOESM1_ESM.xlsx-Common_gene_symbols-Gene_Symbol; 41598_2021_89608_MOESM1_ESM.xlsx-Common_gene_symbols-Gene_Symbol_no_Duplicates
Caption: were retrieved in dex-treated AT 648 hT and WT hT samples respectively (supplementary file **S1**)  Supplementary Information 1

Paper: PMC8115688
